Paper: PMC8059806 (part 9 of 52)
Gene lists read by software from the paper's tables and supplementary files (Rummagene). Names were converted to human gene symbols, whatever the organism studied; row order is not kept.

Column: pone.0249406.s001.xlsx-371-Unnamed_2
Genes (1496): AARD, ABAT, ABCB8, ABCC10, ABCC5, ABCD4, ABCE1, ABCF3, ABCG1, ABCG4, ABHD17C, ABT1, ACAD10, ACADSB, ACER1, ACER3, ACSL1, ACSS3, ACTL7B, ACTR1A, ADAM8, ADCK2, ADCY2, ADCY7, ADGRD1, ADGRL1, ADI1, ADORA1, ADSS2, AGFG1, AGK, AGPAT1, AHCTF1, AHCY, AK1, AK3, AKAP10, AKAP8, AKIRIN1, AKR1B10, ALDH3A2, ALDH4A1, ALDH8A1, ALDH9A1, ALG10, ALG8, ALKBH4, ALPI, AMD1, AMIGO1, AMN1, AMOTL1, AMT, ANGPTL2, ANGPTL4, ANKIB1, ANKRD1, ANKRD17, ANKRD22, ANKRD35, ANKRD40, ANKRD65, ANKS6, ANP32A, ANXA3, ANXA6, AP1G1, AP3M1, AP3S2, AP5M1, APBA2, ARF5, ARF6, ARFIP2, ARHGAP1, ARHGAP18, ARHGAP27, ARHGEF25, ARHGEF26, ARHGEF3, ARL5A, ARMC6, ARMC7, ARMC8, ARPP21, ARRB1, ARRDC2, ARRDC4, ASAP2, ASCC1, ASF1B, ATF7, ATG13, ATG14, ATG9A, ATN1, ATOH1, ATOH8, ATP13A1, ATP1B4, ATP2B3, ATP5F1D, ATP6V1B1, ATP6V1B2, ATP6V1G2, ATP8B3, ATPAF2, ATRIP, ATXN7L3, ATXN7L3B, AVPI1, AXIN1, AXL, B4GALNT4, B4GALT1, BAG2, BAG4, BAIAP2, BAMBI, BANF2, BAZ2A, BCAP31, BCL2L1, BCL2L14, BCL2L2, BET1, BET1L, BEX2, BLOC1S6, BOD1, BRF1, BRMS1L, BRWD1, BSDC1, BTBD10, BTG2, BZW2, C1QTNF6, C1R, C2CD4A, C6orf89, C8A, CA13, CA5B, CABP2, CACNB3, CACNG3, CADPS2, CALB2, CALCRL, CALHM2, CALR, CAMK1D, CAPN11, CAPN5, CARHSP1, CARNS1, CASC3, CASP3, CAVIN1, CAVIN3, CAVIN4, CBFA2T2, CBLN4, CBR4, CCDC102A, CCDC106, CCDC116, CCDC120, CCDC126, CCDC136, CCDC137, CCDC171, CCDC180, CCDC186, CCDC3, CCDC71, CCDC77, CCDC85C, CCER1, CCL21, CCNI, CCNT2, CCR1, CCR9, CCT4, CD14, CD247, CD2BP2, CD300LG, CD302, CD37, CD3E, CD46, CD47, CD79A, CD82, CD86, CD8A, CD9, CD99L2, CDC23, CDC25B, CDC27, CDC34, CDC42BPG, CDC42EP1, CDH10, CDH17, CDK19, CDK20, CDK2AP2, CDKN1A, CDKN1B, CDKN2AIP, CDPF1, CDR2, CEACAM19, CELF4, CEND1, CENPE, CENPI, CENPL, CERS5, CES4A, CFL1, CGGBP1, CGREF1, CHCHD4, CHD1, CHD1L, CHD2, CHERP, CHGA, CHMP3, CHMP4C, CHMP7, CHRM4, CHRNA1, CHRNA4, CHST10, CHST14, CHTF8, CIDEB, CISH, CITED2, CLDN11, CLDN16, CLDN19, CLDN2, CLEC1A, CLEC4A, CLEC6A, CLEC7A, CLIC2, CLIC3, CLIP1, CLRN3, CLU, CMC1, CMTM4, CMTM6, CNBP, CNDP2, CNEP1R1, CNNM4, CNOT12, CNOT6, CNOT9, CNTRL, COBL, COIL, COL8A1, COL9A3, COLEC12, COLGALT1, COMMD8, COMMD9, COPZ1, COQ9, CPED1, CPLX3, CPNE2, CPQ, CPS1, CPTP, CRCP, CREB3L2, CRELD1, CRELD2, CRISPLD1, CRTC2, CSDC2, CSN1S1, CSRNP3, CSTF2, CTDNEP1, CTDSP1, CTH, CTNNA1, CTNNBIP1, CTNS, CTSB, CTTN, CUBN, CUEDC1, CUX2, CX3CR1, CXCL6, CYB561, CYP1B1, CYP2U1, CYP4A11, CYP4F2, CYP4V2, CYP8B1, CYTH4, DAAM1, DAD1, DAPK3, DAZAP2, DBNDD2, DCAF12, DCK, DCTD, DCTN1, DDAH1, DDAH2, DDB1, DDHD2, DDIT3, DDN, DDR2, DDX19A, DDX21, DDX39A, DDX41, DECR2, DEDD, DEGS2, DENND4A, DEPDC5, DEXI, DFFB, DGKQ, DHCR24, DHRS7, DHX29, DHX38, DHX58, DIP2B, DIRAS2, DLG5, DLGAP5, DLK2, DLL4, DLX3, DNAJA3, DNAJB1, DNAJC24, DNAJC27, DNAJC5, DNAJC5G, DNAJC6, DNALI1, DNTTIP1, DOC2A, DOCK5, DOHH, DOK1, DOK4, DPAGT1, DPF2, DPH1, DPH3, DPH6, DPP6, DPY19L1, DPY19L4, DPYD, DR1, DSTYK, DTNA, DTX3, DUSP3, DUSP9, DYNC1LI1, E2F4, E2F6, EAF1, EBP, ECE2, ECI1, ECT2, EDEM1, EEF1AKMT3, EFEMP2, EGLN2, EHMT1, EHMT2, EI24, EIF2B2, EIF4EBP3, EIF4H, ELAPOR2, ELF1, ELK1, ELMO2, ELOVL1, ELOVL5, EMCN, EMILIN2, EMX1, ENDOD1, ENTR1, EPO, EPS15L1, ERAL1, ERBB3, ERGIC1, ERI3, ESYT1, ETF1, ETS2, ETV5, EXOC6, EXOSC10, F11R, F13A1, F2RL2, F2RL3, FA2H, FAABTP, FADS1, FADS2, FAM114A2, FAM117B, FAM13A, FAM162B, FAM168B, FAM177A1, FAM234A, FAM32A, FAM3C, FAM53C, FAM89A, FAM91A1, FANCC, FANCD2, FAR2, FASN, FAU, FAXC, FBLIM1, FBXO2, FBXO36, FBXO44, FBXO7, FCHSD1, FEN1, FGD1, FGD5, FGF11, FHL2, FHOD1, FILIP1, FITM2, FKBP1B, FKBP4, FKRP, FMO2, FN3KRP, FOLR2, FOS, FOXA3, FRMD6, FTO, FUT1, FXYD6, GAB1, GABRA5, GABRP, GAD1, GADD45B, GAL3ST3, GALNT15, GALNT16, GALNT17, GAS2, GAS7, GATA3, GATM, GCNT1, GCNT2, GEM, GFI1, GFRA1, GFUS, GGA1, GGA2, GH1, GIMAP1, GIMAP7, GINS1, GINS4, GJB2, GJC2, GK, GLCE, GLDC, GLT6D1, GLYR1, GMIP, GNAI2, GNAL, GNAO1, GNAT1, GNG4, GNG7, GOSR2, GPC1, GPC4, GPM6B, GPN2, GPR137, GPR52, GPS2, GRAMD1A, GRAP, GRK1, GRK5, GRPEL2, GRWD1, GSDMC, GSG1L, GSPT1, GTF2A1, GTPBP1, GUCY2D, GYS1, H1-0, H1-3, H1-4, H2AC11, H2BC15, H2BC21, H2BC3, HABP4, HACD4, HADH, HAPLN2, HAPSTR1, HAUS2, HBP1, HDDC2, HDHD2, HEBP2, HEPACAM, HEPHL1, HEXD, HEYL, HIBADH, HIGD2A, HK1, HLCS, HM13, HMGA1, HMGB1, HMGCL, HMGN4, HNMT, HOXA4, HOXA9, HPCA, HPCAL4, HPS4, HR, HSD11B2, HSD17B12, HSD17B7, HSPB6, HTR4, HTR5A, HYKK, IDE, IFFO1, IFI30, IFNG, IFRD2, IGF2, IGFBP5, IGFBP6, IGSF11, IL10RB, IL12RB1, IL1A, IL20RB, IL4R, IL6, IL6R, ILDR2, ILK, IMPACT, INA, INPP5D, INPPL1, INTS4, IQCE, IRAG1, IRAK2, IRAK3, IRX2, IRX6, ISOC2, ITIH4, ITK, ITM2C, ITPKC, JAK1, JAM3, JARID2, JMJD7, JOSD1, KANK2, KCNB1, KCNE4, KCNIP2, KCNJ11, KCNJ2, KCNK2, KCNMB1, KCNN1, KCTD10, KCTD13, KCTD15, KCTD20, KDM3B, KDM8, KERA, KIAA0319L, KIAA0930, KIAA1143, KIF2C, KLF6, KLHL17, KLHL18, KLHL2, KLHL20, KLHL29, KLK7, KMT5A, KNG1, KRT32, KRT35, KRT74, KRT80, KRT85, KRTAP4-7, KRTDAP, KYAT3, L1CAM, LANCL1, LARGE1, LASP1, LDB3, LDLR, LECT2, LHFPL2, LHFPL4, LHPP, LHX3, LHX9, LIMA1, LIPA, LITAF, LIX1, LMAN2L, LMNB2, LMO2, LMOD1, LPAR2, LPAR3, LPAR6, LRATD1, LRATD2, LRPAP1, LRRC10B, LRRC25, LRRC45, LRRC57, LRRC71, LRRFIP2, LSM12, LTA, LUC7L3, LYPD1, LYRM2, LYSMD3, LZTS3, M6PR, MAF1, MAL2, MAN2A2, MANBA, MAOB, MAP1S, MAP2K3, MAP3K1, MAP3K14, MAP3K8, MAP4, MAP4K5, MAP7D2, MAPK12, MAPK8, MAPK8IP3, MAPKAPK3, MAPRE3, MARCHF3, MARCHF8, MASP2, MAVS, MBD5, MBTPS1, MDM2, MED22, MEGF10, MEIG1, MEOX2, MET, METTL9, MFAP3, MFAP4, MFNG, MFSD2A, MGLL, MGRN1, MGST2, MIA3, MID1, MID1IP1, MIDEAS, MIER1, MIER2, MINK1, MIOX, MLLT3, MLX, MMP11, MMS22L, MOB3A, MOCS2, MOK, MON1B, MORN4, MOSPD2, MOSPD3, MPDZ, MPRIP, MPZL1, MRAP2, MRAS, MROH6, MRPL12, MRPL14, MRPL49, MRPL53, MRPL54, MRPS6, MSMO1, MSN, MSR1, MSRB2, MTFR1L, MTHFD2, MTHFR, MTMR3, MTTP, MUL1, MVB12A, MXRA8, MYADML2, MYBPC1, MYF5, MYL12B, MYL6B, MYL9, MYLK2, MYOM1, MYOZ2, N4BP2L1, NAA15, NAA50, NABP2, NAIF1, NAP1L5, NAPB, NAT9, NAV1, NBEAL1, NCBP1, NCEH1, NCMAP, NCOA4, NDE1, NDEL1, NDRG3, NDST1, NDST3, NDUFS6, NECAB2, NECAP1, NECAP2, NEDD4, NEK6, NEMP2, NEU3, NEURL2, NFE2L1, NIBAN2, NINJ1, NKX2-1, NLRX1, NMT1, NMT2, NOD2, NOL10, NOP10, NOXA1, NPEPPS, NQO2, NR2C2, NR5A1, NRAS, NRBF2, NRBP2, NRM, NSG2, NTAQ1, NTHL1, NUCB1, NUDCD3, NUDT16, NUDT16L1, NUDT4, NUDT7, NUDT9, NUP188, NUP210, NXPE4, OASL, OCRL, OGFOD2, OPA3, ORAI3, ORC2, OSBP2, OSBPL2, OTUB2, OTUD4, OTULIN, OVOL1, P2RX1, P2RY13, P2RY6, P3H1, P3H2, P3H3, P4HA3, PACSIN1, PACSIN2, PAG1, PAMR1, PAPOLG, PARD6A, PARP11, PARP16, PATZ1, PAX5, PCDH18, PCDHA13, PCDHGC3, PCGF2, PCGF5, PCID2, PCIF1, PCK2, PCP4L1, PDCD4, PDCD6, PDE1B, PDE2A, PDE5A, PDF, PDGFRA, PDK2, PDK4, PDRG1, PDXDC1, PDXP, PEA15, PEDS1, PEG10, PEX11A, PEX14, PEX2, PEX26, PFKFB2, PGAP4, PGF, PGK1, PGLS, PGM3, PGM5, PGPEP1, PGRMC1, PGS1, PHC2, PHF11, PHF12, PHF20, PHF20L1, PHF23, PHKG1, PHYHIP, PHYKPL, PI16, PIAS3, PICK1, PID1, PIGN, PIGS, PIGT, PIK3R2, PINK1, PIP5K1C, PISD, PJA2, PKLR, PKM, PLA2G12B, PLA2G4D, PLA2R1, PLAT, PLB1, PLCL2, PLEK, PLEKHA6, PLEKHB2, PLEKHG3, PLEKHG4, PLEKHG5, PLEKHM2, PLEKHO2, PLET1, PLK1, PLN, PLP1, PLRG1, PMF1, PMP2, PNPLA1, PNPLA7, POFUT1, POFUT3, POLDIP3, POLE3, POLR1D, POLR1E, POLR2C, POLR2G, POLR3GL, POSTN, POU6F2, PPARGC1A, PPIH, PPIL1, PPP1CB, PPP1R13L, PPP1R14C, PPP1R14D, PPP1R16A, PPP1R16B, PPP2R1A, PPP2R2C, PPT2, PRAF2, PRELID2, PRKAR1A, PRKCG, PRND, PRPF38A, PRPF38B, PRPF4, PRR5, PRRT1, PRSS35, PSMA6, PSMB8, PSMC3IP, PSME4, PSRC1, PSTPIP2, PTAFR, PTBP1, PTCD3, PTCH2, PTDSS1, PTK2, PTPA, PTPN12, PTPN7, PTPRN, PUDP, PUS7L, PXDC1, PYCR1, PYGO2, PYROXD2, QPCTL, R3HDM4, RAB10, RAB15, RAB22A, RAB24, RAB2B, RAB35, RAB3C, RAB5B, RAB6B, RAB8A, RABGAP1L, RAD18, RAD51, RAD9A, RAG2, RAI14, RALB, RALBP1, RALGAPA1, RAN, RAPGEFL1, RARA, RASA3, RASEF, RASGEF1B, RASL11B, RAX2, RB1, RBBP9, RBFOX3, RBM19, RBM23, RBM28, RBM43, RBM7, RBP5, RBPMS2, RCHY1, REEP1, REEP2, REXO4, RFC5, RFT1, RGS3, RGS5, RGS7BP, RHBDF1, RHBDL1, RHCG, RHOBTB1, RHOF, RHOH, RIC3, RICTOR, RIOK3, RMI2, RND1, RND2, RNF121, RNF145, RNF166, RNF185, RNF207, RNF5, RNFT1, ROBO4, RPAP3, RPH3AL, RPP30, RPRD1B, RPS19BP1, RRS1, RSAD2, RSPRY1, RTF1, RTL8C, RTN2, RTTN, RUNDC3A, RWDD2B, S100A11, S100A16, S100B, S1PR2, S1PR3, SAG, SALL2, SAMD3, SARM1, SART1, SASH3, SCAMP2, SCAMP5, SCARB1, SCARB2, SCD5, SCGB1A1, SCHIP1, SCN1B, SCN4B, SCRIB, SCRN1, SCYL3, SDC1, SDCBP2, SDHC, SEC24A, SELENON, SELENOS, SELPLG, SEMA4A, SEMA6D, SENP5, SEPTIN3, SEPTIN4, SEPTIN6, SERBP1, SERF2, SERINC2, SERINC3, SERPINA5, SERPINB9, SERPINE1, SETMAR, SEZ6, SF1, SF3A1, SF3B1, SF3B3, SFN, SFPQ, SFTPA1, SFXN2, SGCA, SGCB, SGCG, SGPL1, SGSH, SGSM1, SGTA, SH3BGRL, SHB, SHROOM3, SIDT1, SINHCAF, SIPA1, SIPA1L2, SIRPA, SIRT3, SIX1, SKA3, SKAP2, SLA, SLA2, SLC11A2, SLC12A5, SLC13A3, SLC17A7, SLC19A1, SLC1A1, SLC22A7, SLC25A19, SLC25A34, SLC25A38, SLC25A44, SLC25A51, SLC26A8, SLC35A2, SLC35A5, SLC35E2B, SLC37A1, SLC38A12, SLC38A2, SLC38A3, SLC39A14, SLC39A9, SLC40A1, SLC44A2, SLC49A4, SLC4A7, SLC6A1, SLC6A12, SLC6A8, SLC71A1, SLC7A14, SLC7A6, SLC9A6, SLMAP, SMAD9, SMARCA2, SMARCAD1, SMPD1, SMYD1, SNAPC5, SNCAIP, SNRPF, SNW1, SNX18, SNX20, SOAT1, SON, SORBS2, SORL1, SOSTDC1, SP140L, SP2, SPATA2, SPDEF, SPEF1, SPIN1, SPMIP8, SPNS3, SPOP, SPRY1, SPRY4, SPSB1, SPSB2, SPSB4, SPTBN1, SRI, ST3GAL3, ST6GALNAC5, ST8SIA4, STAC, STAT2, STAT3, STC1, STIM1, STK10, STK11IP, STK25, STK4, STMN3, STMP1, STON1, STPG1, STRADA, STRAP, STX18, STX4, STX5, STX6, STX8, SUGP2, SUMF2, SUOX, SUV39H1, SV2B, SVIL, SVOP, SWT1, SYK, SYNDIG1L, SYPL1, SYT7, TAF8, TAPBP, TATDN3, TBC1D14, TBC1D2, TBC1D22B, TBC1D4, TBC1D8, TBC1D9B, TBCEL, TC2N, TCF12, TCF15, TCF7, TCF7L2, TCP11L2, TEAD3, TECTB, TERF2, TEX261, TFAP4, TFB1M, TFDP1, TFF3, TGFBR2, TGM2, TGOLN2, THAP6, THBD, THEM6, THNSL2, THRA, THY1, TICRR, TIMM17B, TIPIN, TLCD5, TLE3, TLK2, TM7SF3, TM9SF3, TMCC1, TMED1, TMED4, TMEM101, TMEM106C, TMEM109, TMEM119, TMEM120B, TMEM129, TMEM134, TMEM140, TMEM143, TMEM145, TMEM161A, TMEM176A, TMEM176B, TMEM177, TMEM178A, TMEM184B, TMEM185A, TMEM198, TMEM215, TMEM216, TMEM222, TMEM229B, TMEM25, TMEM38A, TMEM51, TMEM52, TMEM54, TMEM59L, TMEM63A, TMEM87A, TMEM9, TMEM97, TMPRSS2, TMPRSS4, TMX3, TNC, TNFRSF1A, TNFSF12, TNFSF18, TNIP1, TNK2, TOMM22, TONSL, TOR1AIP2, TOX4, TP53BP2, TP53I3, TPM3, TPRN, TRADD, TRAPPC12, TRAPPC3, TRAPPC9, TRARG1, TRIB1, TRIM11, TRIM25, TRIM27, TRIM29, TRIM31, TRMT10A, TRMT5, TRPM2, TRPS1, TSC22D2, TSNAX, TSPAN11, TSPAN15, TSPAN17, TSPOAP1, TTC13, TTC5, TTLL11, TTLL12, TTYH2, TUBB3, TUBGCP6, TUFT1, TUT7, TYK2, TYMS, UBAC2, UBE2D4, UBE2I, UBE2Q2, UBE2W, UBE2Z, UBE3C, UGT2A3, UGT8, UNC13B, UNC13D, UNK, UPK3B, UROS, USP18, USP30, USP46, UTP11, VAMP1, VAMP5, VAPB, VARS2, VAT1, VCL, VDAC1, VGLL4, VIPAS39, VMA21, VOPP1, VPS41, VPS4A, VRK3, VSIG4, VSTM4, VTA1, VWA1, WAPL, WASF3, WDFY1, WDFY2, WDHD1, WDR38, WDR43, WDR45B, WDR75, WDR77, WFIKKN2, WHR1, WLS, WTAP, WWP1, XIRP1, YBEY, YEATS2, YES1, YIPF2, YIPF3, YIPF5, YPEL1, YPEL3, YTHDF1, YWHAB, ZACN, ZAP70, ZBTB1, ZBTB43, ZBTB9, ZC3H18, ZC3H8, ZCCHC17, ZCCHC24, ZDHHC16, ZDHHC17, ZDHHC3, ZDHHC6, ZFR2, ZFX, ZMAT4, ZMYM3, ZNF148, ZNF19, ZNF215, ZNF3, ZNF341, ZNF362, ZNF410, ZNF48, ZNF502, ZNF526, ZNF622, ZNF777, ZSCAN12, ZSCAN16, ZSCAN2, ZWINT

Column: pone.0249406.s001.xlsx-376b-Unnamed_1
Genes (986): AACS, AARD, ABHD6, ABI3BP, ABITRAM, ABRA, ACBD4, ACE2, ACER3, ACIN1, ACOT11, ACSL1, ACSM2A, ACTR6, ADD2, ADIPOQ, ADRA1A, AEBP2, AFG3L2, AFM, AFTPH, AGO2, AGPAT5, AHCTF1, AIG1, AK2, AK3, AKAP7, AKIRIN2, ALDH1A1, ALKBH2, AMMECR1L, AMPH, ANGEL2, ANKRD1, ANKRD13C, ANKRD17, ANXA2, ANXA4, AP1G1, AP1S3, AP3B1, APEX1, APIP, APPL2, AQP4, ARF5, ARFIP2, ARFRP1, ARHGEF3, ARL6, ARL6IP5, ARLN, ARMC1, ARMCX3, ARMCX6, ARMH3, ARPC5, ASAH1, ASAP1, ASB3, ASCC1, ASPH, ATF6B, ATG12, ATG14, ATP1A2, ATP1B4, ATP4A, ATP6AP2, ATP6V0D2, ATP6V1A, ATP6V1B1, ATP6V1B2, ATP6V1D, ATP6V1G1, ATXN7L3B, B4GALT4, B9D1, BAALC, BAG3, BAG4, BAMBI, BANK1, BAZ1A, BAZ1B, BCAS2, BCDIN3D, BCKDHB, BCL10, BEST1, BET1L, BFAR, BHLHE40, BIRC3, BORCS5, BRWD1, BTC, C1QTNF3, C1R, C6orf89, C7, CA3, CALB1, CALCOCO2, CALCRL, CALHM2, CALHM4, CALR, CAMK2D, CAMKV, CAPN2, CAPZA1, CAPZA2, CARF, CASQ2, CAVIN2, CBLN4, CCAR2, CCDC120, CCDC170, CCDC43, CCDC91, CCN2, CCNB2, CCNC, CCNG1, CD1A, CD300LG, CD36, CD3D, CD47, CD55, CD79A, CD99L2, CDC42BPG, CDC42EP3, CDH15, CDK5RAP1, CDKN2B, CDR2, CENPC, CENPI, CENPO, CENPQ, CEP20, CEP70, CEP97, CFAP97, CGGBP1, CGN, CHMP2B, CHMP3, CHMP4A, CHORDC1, CHRNA1, CHRNA4, CHST2, CHST9, CHUK, CINP, CIPC, CLCN4, CLDN16, CLDN8, CLHC1, CLIP1, CLN3, CLNS1A, CMC2, CNDP1, CNGA3, CNNM2, CNR2, CNTN1, CNTNAP5, COG3, COG4, COG5, COL8A1, COQ10A, COQ6, COX6C, CREB1, CRIPT, CRISP3, CRISPLD1, CRISPLD2, CRLF3, CSDE1, CSNK1G3, CTBP2, CTCFL, CTNNA1, CTNS, CUTC, CUX2, CXCL6, CYBB, CYP19A1, CYP2E1, CYP2R1, CYP2U1, CYP39A1, CYP4V2, CYTH4, DAPP1, DAZL, DCLK1, DCP1A, DCPS, DDAH1, DDHD2, DDO, DDX1, DDX19A, DDX6, DEK, DENND2C, DET1, DGAT2, DGKB, DIRAS3, DKK3, DLX5, DMTF1, DNAAF10, DNASE1L2, DNM1L, DOCK10, DOK1, DPH5, DPP8, DPYD, DR1, DSC1, DSC3, DSP, DSTN, DUSP19, DYNLT2B, EBAG9, ECHDC1, ECT2, EDEM2, EEPD1, EFHD1, EFNA2, EFS, EHMT1, EIF2A, EIF3I, EIF4G2, ELF1, ELMO3, ELMOD2, ELOA, EMID1, EMP2, ENDOU, ENKUR, ENOX1, ENPP4, EPAS1, EPCAM, EPHX3, EPHX4, EPM2A, ERLIN1, ERLIN2, ESD, ETAA1, ETFRF1, EXOSC1, EXOSC10, EXTL2, EZH1, EZR, F11, F2R, F9, FAABTP, FAM117B, FAM161A, FAM162B, FAM167A, FAM185A, FBXL17, FBXO3, FCRL1, FEN1, FERMT2, FGF2, FIBIN, FKBP14, FLRT3, FMO2, FNBP1L, FOXA3, FRMD4B, FRMD6, FRRS1, FSTL1, FUCA1, FUZ, FXYD3, G6PC1, GADD45B, GAL3ST4, GALE, GAN, GATC, GBP4, GCA, GCLM, GCNT1, GDAP1, GGA3, GJC2, GLYR1, GNAI1, GNAI2, GNB5, GNS, GOLPH3, GPALPP1, GPAM, GPATCH2, GPD1L, GPR52, GPX7, GRIA2, GRM3, GRPEL1, GRPEL2, GSDMA, GSKIP, GSPT1, GSTA1, GSTM4, GTF3C2, GUCY2F, GXYLT2, H2AC25, H2BC21, HABP4, HAL, HAO2, HARBI1, HAS2, HAUS2, HAUS5, HBS1L, HEBP2, HES5, HEXIM1, HIF3A, HINT1, HLCS, HNRNPR, HOXA9, HOXC4, HOXD10, HPCAL4, HSDL1, HSPA12B, HTR2A, HTR4, HTR5A, HUS1, IER3, IER3IP1, IFI44L, IFT88, IKZF2, IKZF5, IL11RA, IL17F, IL6, INA, IPO7, IQCC, IRAG1, IRF1, IRF8, ITPRID2, IZUMO3, JAG1, JAKMIP2, JMJD1C, KANK4, KBTBD2, KCNA4, KCNE4, KCNH6, KCNJ10, KCTD4, KCTD7, KHDRBS3, KIF3C, KIT, KLF15, KLHL18, KLHL27, LACTB2, LAMP2, LAPTM4A, LARS1, LASP1, LAT, LCK, LCORL, LEF1, LEPROT, LHFPL4, LIN7C, LIPA, LITAF, LONP1, LPAR4, LPCAT3, LPL, LRIG3, LRP12, LRPAP1, LRRC10, LRRC57, LRRC71, LY6G6D, LYAR, LYG2, LYPLAL1, LYSET, LYSMD2, LZTS3, MAGEE2, MAGEH1, MAGOHB, MAL2, MANBA, MAP2K1, MAP3K1, MAP3K5, MAP3K7, MAP4K5, MAPK14, MAPK8, MASP1, MASP2, MBD5, MBL2, MCL1, MDFIC, MED21, MEF2A, MEOX2, MEST, MFAP3, MGRN1, MIA3, MICU2, MIPOL1, MKNK1, MLLT11, MME, MMP2, MMP7, MOB3A, MOB4, MOCS2, MPZL1, MRAS, MREG, MRPL3, MRPL51, MRPL52, MRPL54, MRPS9, MRS2, MS4A13, MSANTD4, MT1A, MT1E, MT3, MTHFD2, MTMR3, MTMR4, MTMR6, MUS81, MYBPC1, MYNN, MYO1B, MYOZ3, NAA15, NAA50, NAAA, NAB1, NABP1, NAPB, NAT9, NCAM2, NCBP1, NCEH1, NCOA4, NDRG4, NDST3, NDUFAF6, NDUFC2, NDUFS6, NEDD1, NEFL, NEU3, NEUROD6, NFIB, NFKBIZ, NFS1, NFYC, NGLY1, NHLRC3, NIPSNAP3A, NKAPL, NMT2, NMUR2, NNT, NOC3L, NOP10, NPHP4, NPL, NPM3, NPNT, NRAS, NRCAM, NRIP3, NRSN2, NSG2, NSRP1, NTN4, NTNG2, NUAK2, NUCKS1, NUDT11, NUDT5, NUS1, OASL, OCLN, OCRL, ODAM, OR12D2, ORAI2, ORMDL3, OSBPL7, OSTN, OXR1, P2RY12, P2RY6, PAFAH2, PAH, PAK6, PAN3, PARD6G, PARP11, PAXBP1, PBX4, PCBD1, PCDH18, PCDHA13, PCGF5, PCK2, PCMTD1, PDE1A, PDE4B, PDE8A, PDGFB, PDGFRA, PDIA6, PDK2, PDRG1, PDYN, PEAR1, PEX11A, PEX12, PEX7, PGAP4, PGM2, PGPEP1, PGRMC2, PGS1, PHLDB2, PI4K2B, PID1, PIGB, PIGF, PIGR, PIGY, PKIA, PLEKHA3, PLEKHA5, PLEKHG4, PLEKHM1, PLG, PLIN2, PLK1, PLN, PLOD2, PLPBP, PLSCR4, PLXNC1, PMP2, PNPO, PNRC2, POFUT3, POGLUT2, POLD2, POLDIP3, POLK, POLR3A, POLR3F, PON2, POU6F2, PPARGC1A, PPIL3, PPIP5K2, PPP1CC, PPP1R14C, PPP1R16B, PPP1R21, PPP1R3F, PPP2R5C, PPT2, PRELID2, PREPL, PRND, PRPF38A, PRPS1, PRPSAP2, PRSS35, PRSS8, PSEN2, PSMA2, PSMD10, PSMD11, PSORS1C2, PSPH, PSTPIP2, PTCD3, PTGDR, PTGS2, PTH, PTHLH, PTMA, PTPN11, PTPRK, PTPRR, PTPRZ1, PUS7L, QPCT, QSOX1, R3HCC1, RAB15, RAB19, RAB36, RAB39B, RAB40B, RAB8B, RABEP1, RABGAP1L, RAD1, RAD18, RAD51C, RAG2, RALGAPB, RANBP10, RANBP2, RAP2A, RASA1, RASD2, RASEF, RASGEF1B, RASGEF1C, RASGRP3, RASL10A, RCBTB1, RCE1, REEP1, REEP5, REV3L, RFX2, RHBDL2, RHOB, RHOU, RIMS2, RIOK2, RIOK3, RIT1, RMND1, RNF10, RNF114, RNF144B, RNF19A, RNF20, ROBO4, RPH3AL, RPP25L, RPS6KA5, RPS6KC1, RRAGB, RSL1D1, RTN3, RUNDC3A, S100A14, SAA4, SAMD3, SAT1, SATB1, SBDS, SBF2, SCAND1, SCARB2, SCD5, SCEL, SCFD2, SCG2, SCN4B, SCO1, SCOC, SCRN1, SEC23A, SECTM1, SENP2, SENP6, SERF1A, SERINC3, SERPINB5, SERPINE2, SERTAD4, SETMAR, SFTPA1, SFXN1, SFXN2, SGCA, SGK2, SGK3, SGO1, SH3BP4, SH3GL2, SHMT1, SIDT2, SIGLEC1, SIGMAR1, SIRPA, SKAP2, SLC10A4, SLC11A2, SLC1A1, SLC1A3, SLC22A7, SLC25A20, SLC25A38, SLC26A11, SLC28A3, SLC2A1, SLC2A3, SLC2A5, SLC31A1, SLC33A1, SLC35A1, SLC35A5, SLC35E3, SLC38A2, SLC46A1, SLC4A7, SLC6A1, SLC71A2, SLC7A14, SLC7A6, SMAD5, SMARCA2, SMG1, SMYD1, SNAP23, SNAP25, SNAPC1, SNRPF, SNU13, SNX24, SNX27, SOCS5, SON, SORL1, SP140L, SPAST, SPATS2, SPN, SPOCK2, SPP1, SPRYD4, SPTLC1, SPTSSA, SPZ1, SRD5A1, SRGN, SRPK1, SRSF1, SSRP1, SSX5, ST6GALNAC2, ST8SIA6, STAC, STAMBPL1, STAP1, STIM1, STK3, STK38, STMP1, STN1, STRA6, STRAP, STRN3, STX7, STXBP5, SUB1, SULT1E1, SUMO1, SUMO3, SVOP, SYNC, SYNE2, SYNRG, SYP, SYPL1, SYT4, SYTL2, TAC1, TAF13, TAF8, TAF9, TAGLN3, TAL1, TAPBP, TASOR2, TBC1D4, TBC1D9B, TBL1XR1, TBX20, TBXAS1, TCHP, TCL1B, TDG, TDO2, TEC, TENT5D, TERF1, TEX9, TFAP2A, TFF1, TGFBR1, TGM2, THAP2, THBD, THSD1, TICAM2, TIMM13, TLCD5, TLR2, TM2D1, TMBIM1, TMBIM4, TMBIM6, TMED10, TMEM120B, TMEM143, TMEM144, TMEM156, TMEM161B, TMEM168, TMEM176A, TMEM176B, TMEM177, TMEM178A, TMEM182, TMEM215, TMEM230, TMEM237, TMEM37, TMEM68, TMT1A, TMTC1, TMX3, TNFSF18, TNK2, TNPO1, TNS4, TOMM20, TOX4, TP53RK, TRAIP, TRAPPC2, TRIM6, TRPA1, TRUB2, TSLIG1, TSNAX, TSPAN3, TTLL11, TUBA1B, TUBAL3, TUBD1, TWSG1, TYK2, UBE2D2, UBE2W, UBL3, UBQLN3, UCHL5, UCK1, UCK2, UCP1, UFD1, UGT8, UHRF1, UIMC1, UPP2, USP12, USP53, UTP6, VASP, VEGFC, VPS13D, VPS26A, VPS29, VPS36, VPS37A, VPS4B, VPS54, VSIG4, VSNL1, VSTM1, WDR20, WDR48, WDR77, WFIKKN2, WIPF1, WIPI2, WRN, XBP1, XKR8, YARS2, YEATS2, YES1, YPEL5, ZBP1, ZBTB1, ZBTB21, ZBTB44, ZBTB6, ZBTB9, ZDHHC21, ZFAND4, ZFAND5, ZFP36L1, ZFR, ZMAT4, ZMYM3, ZMYND11, ZMYND12, ZNF148, ZNF177, ZNF180, ZNF181, ZNF19, ZNF200, ZNF226, ZNF236, ZNF266, ZNF3, ZNF317, ZNF383, ZNF384, ZNF547, ZNF566, ZNF668, ZNF75A, ZNF891, ZRANB3, ZSCAN12, ZWINT

Column: pone.0249406.s001.xlsx-376b-Unnamed_2
Genes (1126): ABCA9, ABCD3, ABHD17B, ABHD17C, ABHD6, ACE2, ACOT11, ACP3, ACSL6, ACVR1, ACVR2A, ACYP2, ADA, ADAM19, ADAM23, ADAMTS1, ADAMTS2, ADAMTS6, ADCYAP1, ADGRD1, ADGRF5, ADGRL2, ADGRL4, ADPGK, ADSS2, AFTPH, AGPAT5, AHCY, AHCYL1, AHCYL2, AK2, AK3, AK5, AK9, AKAP10, AKAP7, ALDH18A1, ALDH5A1, ALDH7A1, ALG11, ALG6, ALOX12, ALPK1, ALX1, ALYREF, AMIGO1, AMN1, ANGPTL7, ANK3, ANKMY2, ANOS1, ANTXR2, ANXA7, AOX1, AP3B1, AP3D1, APC, APOBEC2, APOL1, APOL3, APOLD1, APPL2, ARCN1, ARF1, ARFIP2, ARHGAP30, ARHGEF15, ARHGEF2, ARHGEF3, ARL6, ARMC1, ARMCX2, ARMCX3, ARPP21, ASAP2, ASB16, ATAD1, ATOH1, ATP13A4, ATP1A2, ATP1B4, ATP2A3, ATP6V0A4, ATP6V1A, ATP6V1D, ATP6V1G2, AVPR1A, AXIN2, B3GALT2, B3GLCT, BABAM1, BAG1, BAIAP2, BATF3, BBOF1, BBOX1, BBS2, BCAT1, BCAT2, BCDIN3D, BCL10, BDH2, BFSP1, BFSP2, BIN3, BLOC1S5, BMP2, BMPER, BOD1L1, BOLL, BPIFA1, BPIFB1, BRAF, BRDT, BRMS1L, BRPF1, BSDC1, BTC, BTG1, BZW1, C1QTNF6, C1QTNF7, C2CD5, C5AR2, C6orf89, C7, C8B, CA1, CA3, CA5B, CALCRL, CALHM2, CAMTA1, CAPRIN1, CAPZA2, CARF, CASKIN2, CASP3, CASR, CATSPERT, CAVIN2, CCDC127, CCDC152, CCDC27, CCDC85C, CCKBR, CCL11, CCL22, CCNQ, CCNT2, CCR7, CD1A, CD27, CD302, CD53, CD86, CD8A, CD8B, CDC26, CDC42BPG, CDC42SE2, CDC7, CDH11, CDK16, CDK4, CDKAL1, CDKN1B, CDO1, CELF1, CEMIP2, CENPC, CEP20, CEP290, CEP57L1, CFAP74, CFH, CFL2, CGN, CGREF1, CHAC2, CHCHD1, CHD3, CHERP, CHGB, CHMP2B, CHMP3, CHRNA1, CHRNB1, CHRNE, CHURC1, CIAO1, CILK1, CISD2, CKM, CLASP2, CLCN2, CLDN16, CLDN2, CLEC7A, CLHC1, CLIC2, CLUL1, CLYBL, CMC1, CMC4, CNKSR2, CNR2, COG3, COIL, COL15A1, COL5A3, COL8A1, COMMD10, COQ4, COQ5, CPLANE1, CPM, CREB1, CREBZF, CREG1, CRIPT, CRISP2, CRISP3, CRISPLD1, CSE1L, CSF1R, CSNK1G3, CSPP1, CSRNP3, CTNNA1, CTPS1, CTXN3, CUL4B, CUX2, CX3CR1, CXCL6, CXCL8, CYP19A1, CYP2B6, CYP2U1, CYP4V2, CYP51A1, DAAM1, DARS2, DBNL, DCK, DCLK1, DCLK3, DDAH1, DDN, DDO, DDX1, DDX52, DDX56, DGKB, DHFR, DHRS12, DHX38, DHX40, DIP2B, DMAC2L, DMP1, DMWD, DNAH17, DNAJA4, DNAJC27, DNALI1, DNM1, DOCK10, DOCK8, DOLPP1, DPH5, DPH6, DPP10, DPYD, DPYS, DPYSL2, DRD1, DSC1, DSE, DSG1, DTNA, DUOXA1, DZIP1, EAPP, ECHDC1, ECHDC2, ECSCR, EDNRA, EFEMP1, EFHC1, EFHD1, EGLN3, EID1, EID2, EIF1, EIF2B1, ELK3, ELMO1, ELMO2, ELOVL1, EMCN, EME1, ENDOD1, ENOX1, ENPP4, EPHB1, EPHX2, EPM2A, ERCC6L2, EREG, ERG, ERO1A, ERO1B, ERRFI1, ESCO1, ESD, ESM1, ETV5, EVA1B, EVI2A, EXOC5, EXOC6, EXTL2, F11R, F13A1, FA2H, FABP5, FAF2, FAM135B, FAM13A, FAM151B, FAM162B, FAM167A, FAM3C, FANCI, FAR2, FASLG, FBLIM1, FBLN1, FBN2, FBXL2, FBXO25, FBXO36, FBXO47, FCGR3A, FCRL1, FGF13, FGF2, FKBP14, FLRT3, FMO3, FMO5, FNBP1L, FOS, FPGT, FRMD4A, FRMD6, FSTL1, FTSJ1, FXYD7, FYB1, G2E3, G6PC1, GABPB2, GABRA1, GABRA5, GAD1, GALNT3, GAPT, GAS7, GATA4, GBA3, GCG, GDAP1, GDPD2, GET1, GGA2, GGA3, GGCX, GINS1, GIT2, GJA1, GJA5, GJB2, GJC3, GK5, GLA, GLO1, GLRX2, GLYR1, GM2A, GMCL1, GNAI1, GNAI3, GNG11, GNG4, GNPDA1, GNPTAB, GNS, GPATCH2, GPN1, GPNMB, GPR17, GPX7, GRK5, GSKIP, GSTA1, GSTA2, GSTA5, GTF2IRD1, GUCY1B1, GUCY2C, GZMA, H1-3, H2BC15, H2BC21, H2BC3, HACD2, HACE1, HACL2, HADHB, HAPLN1, HAUS5, HCLS1, HDC, HECW1, HEMK2, HEPACAM, HERC4, HERC6, HEYL, HIBADH, HIPK3, HIRA, HLA-DQA1, HMGA1, HMGCR, HMGN4, HNRNPLL, HNRNPUL1, HOMER2, HOXA4, HPCA, HSD17B7, HTR2A, HYKK, ID1, IDH1, IER3IP1, IFI6, IFIT5, IFT54, IGBP1, IGF1, IGF2BP3, IGSF11, IKZF5, IL15RA, IL17F, IL1A, IL1B, IL1RN, IL33, IL36RN, IL6R, ILDR1, ILDR2, INPPL1, INSIG1, INTS6L, IQGAP1, IRF2BP2, ISG20L2, ISL1, IST1, ITCH, ITGA2B, ITGB5, ITPRID2, ITPRIP, JOSD1, JPH3, KCMF1, KCNA4, KCNC1, KCNE5, KCNJ13, KCNK17, KCNMB1, KCNMB4, KCNRG, KCTD1, KCTD4, KCTD5, KDELR2, KDM1B, KDR, KHDRBS2, KIF3B, KIF5B, KLF11, KLHL20, KLHL9, KLK10, KNG1, KRR1, KRT20, KRT24, KRT27, KRT33A, KRT34, KRT5, KRT74, KRTAP4-7, KXD1, L2HGDH, LACC1, LAPTM5, LARGE1, LEPROT, LGALS3BP, LHFPL2, LHX9, LIMA1, LIMS2, LIN7C, LIX1, LIX1L, LNP1, LPL, LRATD2, LRP11, LRP12, LRRC10, LRRTM2, LRRTM3, LTA, LUM, LY75, LYAR, LYPD1, LYPLA1, LYPLAL1, LYSET, LYSMD2, MAD2L1, MAEL, MAGEE2, MAK16, MALL, MAN2B1, MAP1LC3C, MAP3K11, MAP3K8, MAP4K3, MAPK10, MAPK8, MAT2A, MAVS, MBD6, MBNL1, MBOAT1, MBP, MDFIC, MED30, MEGF10, MEIS1, MEIS2, MEOX1, MERTK, MGRN1, MGST1, MIA3, MID1, MIEF1, MIER1, MIMS1, MINDY2, MINDY3, MIPOL1, MIS12, MKNK1, MON1B, MPC1, MPV17L, MPZ, MPZL1, MPZL3, MRAS, MRPL10, MRPL15, MSANTD4, MSN, MSRA, MTFR2, MTHFD2, MTHFD2L, MTHFR, MTMR3, MTMR4, MTMR6, MTMR7, MTPAP, MTUS2, MUC15, MYBL1, MYBPC1, MYF5, MYO10, MYO1D, MYPN, MZT1, NAA60, NARS1, NCBP1, NCF2, NCKAP1L, NCKIPSD, NDC80, NDRG3, NDRG4, NDUFAF6, NECAP1, NEDD9, NEK4, NEU1, NEUROD6, NFE2L1, NIPSNAP1, NLGN3, NLK, NNAT, NOAZFP, NOD2, NOL12, NOL4, NONO, NOP10, NPEPPS, NPY5R, NQO1, NRAS, NRN1, NRP1, NSD3, NSF, NSUN6, NTF3, NUBPL, NUCKS1, NUCLEOLIN, NUDT11, NUDT12, NUDT4, NUP58, NXNL2, NXPE4, NXT2, OBI1, OCA2, OGDHL, OGT, OLA1, OLFML3, OPA3, OR12D2, ORC5, OSTC, OXLD1, OXT, P2RY13, P4HA1, PAAF1, PARD6G, PARP1, PARP11, PAXBP1, PCDH1, PCDH18, PCK1, PCNA, PDCL, PDE1A, PDE2A, PDE4B, PDE6A, PDE6G, PDGFD, PDHA1, PDIA6, PDXDC1, PEX11A, PEX11B, PEX12, PEX13, PFKFB3, PGAM1, PGAP4, PGK1, PGRMC1, PHAX, PHLDA2, PHYH, PIGM, PIK3CG, PITX2, PKD2, PKIG, PLAC8, PLAU, PLEKHA6, PLK4, PLN, PLRG1, PLSCR4, PMP2, PMP22, PNMA8A, PNPLA1, POFUT3, POGZ, POLE3, POLK, POLR3B, POM121L2, POMK, PON2, PPARGC1A, PPCS, PPFIA2, PPP1R14C, PPP2R3A, PPP4R3B, PPP6R3, PPT1, PRCP, PRDM1, PRDM8, PRDM9, PRDX3, PRKAA1, PRKCI, PRKCQ, PRKN, PRM1, PRND, PRNP, PRPF18, PRPF4, PRPSAP1, PRR11, PRR5L, PRSS35, PRSS53, PRUNE2, PSAT1, PSMB8, PSMC6, PSMD4, PSTPIP2, PTGER2, PTGS1, PTPRK, PTPRR, PTRHD1, PTTG1IP, PUM1, PUS7, PUS7L, QKI, QPCT, QRSL1, RAB1A, RAB29, RAB33B, RAB39B, RAB40B, RAB5C, RAB6A, RAB6B, RAB8B, RABGGTA, RAD23B, RAG2, RANBP10, RAP2C, RAPGEF2, RARG, RASGEF1B, RASGEF1C, RASL11B, RAX2, RBM27, RBMS3, RCHY1, RCL1, RFX2, RFX7, RGN, RHBDL2, RHOBTB1, RHOH, RHOJ, RHOT1, RILPL2, RIT1, RLIM, RMND1, RND3, RNF114, RNF14, RNF183, RNF44, RNF6, ROBO2, RP2, RPH3A, RPL11, RPL39, RPP14, RPRD1B, RPUSD4, RRAGD, RRM2, RRS1, RSRP1, RTCA, RUMY1, RUNDC3B, RXRG, S1PR1, S1PR5, SAP30, SARNP, SAV1, SBDS, SCAMP1, SCARA5, SCD5, SCEL, SCFD2, SCG5, SCN2A, SCRN1, SDHAF1, SDHAF2, SDR16C5, SEC23A, SELENOS, SEMA3C, SEMA4F, SEMA4G, SERPINA7, SERPINE2, SERPINI2, SERTAD4, SETMAR, SF3B1, SFRP1, SFTPA1, SFXN4, SGK1, SGK2, SGPP1, SH3BGR, SH3GL2, SHLD2, SHOC2, SHTN1, SIDT2, SIRAL2, SIRT7, SKAP2, SLA2, SLC10A1, SLC10A4, SLC11A2, SLC12A5, SLC13A4, SLC16A1, SLC17A6, SLC18A2, SLC19A1, SLC19A3, SLC22A5, SLC25A24, SLC25A27, SLC25A38, SLC25A41, SLC26A3, SLC28A3, SLC2A11, SLC30A5, SLC30A6, SLC31A1, SLC35A1, SLC35C1, SLC35F5, SLC37A2, SLC38A2, SLC39A9, SLC49A4, SLC4A7, SLC68A1, SLC6A12, SLC6A4, SLC6A7, SLC75A1, SLC7A10, SLC7A6, SLC8B1, SLC9A5, SLMAP, SMAD4, SMAD5, SMAD9, SMG7, SMG8, SMPX, SNX11, SNX3, SOBP, SORL1, SOSTDC1, SP140L, SP2, SPAST, SPATA6, SPN, SPP2, SPRED1, SPRR3, SPRY2, SPRY4, SRSF2, SS18, SS18L1, SSBP2, ST13, ST3GAL6, ST8SIA6, STAP1, STARD3NL, STARD7, STAT1, STEAP2, STK32A, STK33, STMN4, STON1, STX6, SUB1, SULF2, SULT1E1, SYAP1, SYNDIG1, SYNE1, SYT11, SYTL2, TAC1, TACR2, TACR3, TADA3, TAF13, TAF8, TAP1, TARS3, TBC1D20, TBCCD1, TBX18, TCAF1, TCEAL1, TCF15, TCF7L2, TECTB, TENT4B, TENT5D, TFAP2A, TFAP4, TFCP2, TGDS, TGFB3, TGFBR2, TGM2, THBD, THBS1, THEMIS, THNSL2, THOC7, TICAM2, TIFA, TIMM8A, TIMM9, TINAG, TINAGL1, TKTL1, TLCD5, TLE4, TM4SF1, TM7SF3, TMED7, TMEFF2, TMEM100, TMEM117, TMEM125, TMEM161B, TMEM168, TMEM186, TMEM213, TMEM215, TMEM220, TMEM41B, TMEM44, TMEM45B, TMEM50A, TMEM68, TMEM87A, TMEM8B, TMX2, TNFRSF11A, TNFRSF11B, TNS4, TOMM5, TOPORS, TP63, TRAF6, TRAPPC6B, TRAT1, TRIAP1, TRIM10, TRIM2, TRIM52, TRIM9, TRMT10A, TRMT10B, TRPA1, TSKU, TTC14, TTC3, TTC9C, TUBAL3, TUBD1, TUFT1, TWSG1, TXNDC9, TXNIP, TYK2, UBA5, UBB, UBE2Q1, UBE2V2, UBE2W, UBE2Z, UBE3A, UBE3C, UBQLN3, UBR5, UBXN2A, UGP2, UGT2A3, UGT3A1, UGT8, UNC13B, USO1, USP18, USP27X, USP33, USP38, USP46, USP8, UTP11, UTP23, VAT1L, VEGFC, VEZF1, VNN2, VPS33A, VPS54, VRK1, VSIG1, VTA1, VWA8, WASHC5, WASL, WDR20, WDR44, WDR75, WNT16, WRN, XAB2, XKR8, XPO1, YARS2, YES1, YIPF6, YIPF7, YPEL1, YTHDC1, YTHDF3, ZBTB1, ZBTB43, ZBTB44, ZC3H12A, ZDHHC14, ZDHHC6, ZFAND1, ZFC3H1, ZFX, ZFYVE19, ZIC2, ZMAT4, ZMIZ2, ZNF148, ZNF181, ZNF502, ZNF527, ZNF547, ZNF567, ZNF570, ZNF644, ZNF706, ZNF713, ZNF830, ZSCAN12, ZZZ3
